Paper: PMC10952584
Source: Rummagene, which extracts columns of genes from supplementary tables. Genes are given as human symbols even where the study used another organism, and not in the table's order.

Column: NPH-238-2047-s003.xlsx-Foglio1-Unnamed_7
Genes (7): CACNA1F, CD47, GPR143, PNMA1, PNMA2, PNMA3, PNMA6A
